Source: Rummagene, which extracts columns of genes from supplementary tables. Genes are given as human symbols even where the study used another organism, and not in the table's order.

Genes (20): AKT1, ALK, APC, ARAF, BRAF, CDKN2A, CTNNB1, EGFR, ERBB2, EZH2, FBXW7, FGFR1, FGFR2, FGFR3, FOXL2, GNA11, GNAQ, GNAS, PTEN, TP53
Column: mr-35-162-s001.pdf-0-Gene

Genes (24): APC, ARID1A, ATM, BRCA1, BRCA2, CDKN2A, IDH1, IDH2, KIT, KRAS, MAP2K1, MET, MYD88, NOTCH1, NRAS, PIK3CA, POLD1, POLE, RAF1, RET, RNF43, ROS1, SMAD4, STK11
Column: mr-35-162-s001.pdf-1-HRAS

Genes (6): PTEN, RB1, SMAD4, STK11, TP53, VHL
Column: mr-35-162-s001.pdf-2-FHIT

Genes (19): AKT1, ALK, ARAF, BRAF, CTNNB1, EGFR, ERBB2, FOXL2, GNA11, GNAQ, GNAS, HRAS, IDH1, IDH2, KIT, KRAS, MET, NRAS, TP53
Column: mr-35-162-s001.pdf-3-Gene

Paper: PMC12043267
